Gene lists read by software from the paper's tables and supplementary files (Rummagene). Names were converted to human gene symbols, whatever the organism studied; row order is not kept.

Genes (9): ACP3, ASPG, CASZ1, CFAP46, DHX37, KDM4D, PTGIS, SHANK2, SLC38A10
Column: kepi-14-08-1615352.nxml--Gene
Caption: top 15 most differentially methylated CpGs and their annotated genes (DMGs) are presented in **Table 3**  Top 15 differentially methylated CpGs and their annotated genesRNU7-88PCFAP46AC114814.4MIR3138CASZ1SLC38A10ACPPPTGISDHX37SHANK2MIR885RP11-302L19.1AC009531.2KDM4DASPG

Paper: PMC6615525
